Paper: PMC12103034
Source: Rummagene, which extracts columns of genes from supplementary tables. Genes are given as human symbols even where the study used another organism, and not in the table's order.

Column: 10020_2025_1257_MOESM4_ESM.xlsx-TableS9_DEGs_and_GO-Gene
Genes (25): PARM1 IGFBP3 CD7 HPGD TSHZ2 JCHAIN FOSL2 RIC3 GPR108 INPP4B NCALD TOGARAM1 STMN1 ZNF532 RADX FZD5 ZC3H12D PTPRE MZB1 AUTS2 CACNA1I PARP3 PI16 CEP68 AP3M2
